Paper: PMC11576655
Source: Rummagene, which extracts columns of genes from supplementary tables. Genes are given as human symbols even where the study used another organism, and not in the table's order.

Column: 439_2024_Article_2707.nxml-Table_2-Gene_Loci
Genes (11): CTNNA3, FTO, KIF25, MSH2, MUTYH, NPL, PMS2, SALL3, SKAP1, SLC6A3, XRCC1

Column: 439_2024_2707_MOESM1_ESM.xlsx-ST8-Unnamed_8
Genes (41): ABCA1, ALDOA, ARHGEF10, ASPHD1, BANK1, BHMT, C16orf54, CDIPT, CHST5, DLG2, DLGAP1, DMGDH, DOC2A, EPCAM, FIMP1, GDPD3, HIRIP3, HNF1B, INO80E, KCTD13, KIF22, LARP1B, MAPK3, MAZ, MSH2, MVP, PAGR1, PPARA, PPP4C, PRRT2, QPRT, SEZ6L2, SLC7A5, SPN, STK11, TAOK2, TBX6, TMEM219, TMEM231, YPEL3, ZG16
